Paper: PMC12880776
Gene lists read by software from the paper's tables and supplementary files (Rummagene). Names were converted to human gene symbols, whatever the organism studied; row order is not kept.

Column: JCDE-29-20.nxml-Table_1-Alternate_ID
Genes (8): ANXA1, ANXA5, FN1, COL1A1, DKK1, COL1A2, NT5E, TGFB1
